Gene lists read by software from the paper's tables and supplementary files (Rummagene). Names were converted to human gene symbols, whatever the organism studied; row order is not kept.

Genes (50): ATAD2, BIRC5, BRCA1, CCNA2, CENPF, CENPK, CENPM, CENPU, CKS1B, CLSPN, DEK, DHFR, DNAJC9, DNMT1, DUT, FANCI, H1-5, H2AZ1, H4C3, HELLS, HMGB1, HMGB2, HMGN2, MCM4, MCM7, MKI67, MPO, NASP, NUCB2, NUCKS1, NUSAP1, PCNA, PTMA, RAD51AP1, RANBP1, RRM1, RRM2, SMC2, SMC4, STMN1, TK1, TMPO, TOP2A, TPX2, TUBA1B, TUBB, TYMS, UBE2C, UHRF1, USP1
Column: supplementary_tables_bbaf028.xlsx-Table_S4_-_Cellstate_Signature-Table_S4_The_leukemic_and_immune_cell_state_signatures_identified_by_sciNMF_workflow

Genes (47): AKAP9, ANKRD28, ANKRD36, ANKRD36C, ARGLU1, ASH1L, ATP8B4, ATRX, BAZ2B, BPTF, CCDC88A, CCNL1, CHD2, CHD9, CNTRL, DDX17, GOLGB1, HNRNPH1, ITSN2, JMJD1C, LUC7L3, MACF1, MDM4, N4BP2L2, NKTR, OGT, PHIP, PKN2, PNISR, PNN, PRP4K, RBM25, RNPC3, RSRP1, SCAF11, SMG1, SREK1, SRRM2, SRSF11, TNRC6B, TTC14, UPF2, USP15, VPS13C, ZEB2, ZNF292, ZRANB2
Column: supplementary_tables_bbaf028.xlsx-Table_S4_-_Cellstate_Signature-Unnamed_1

Genes (50): APLP2, AZU1, CAT, CFD, CITED2, CLEC11A, CLU, CST7, CSTA, CTSG, ELANE, ENO1, FAM107B, FUT4, GAPDH, HCST, LGALS1, LYST, LYZ, MGST1, MIF, MNDA, MPO, MRPL33, MS4A3, MYB, NCOA4, NDUFB9, NKG7, NUCB2, P4HB, PLAC8, PPP1R27, PRSS57, PRTN3, RAB32, RETN, RGCC, RNASE2, RNASE3, RNASEH2C, S100A8, S100A9, S100P, SERPINB1, SERPINB10, SLC44A1, SRGN, TMSB4X, TNFSF13B
Column: supplementary_tables_bbaf028.xlsx-Table_S4_-_Cellstate_Signature-Unnamed_2

Genes (46): ANKRD28, AREG, ARID5A, BEX1, CALR, CD99, DDAH2, DDIT3, DNAJB6, EIF1, FTH1, GNA15, H1-0, H1-10, H1-2, H2AC6, H3-3B, HHEX, ID2, IDS, IRF1, JUN, LEPROTL1, LUZP1, MAFF, MAP3K8, PELI1, PIM3, PLIN2, RNF11, S100A6, SAT1, SBDS, SMIM24, SMIM3, SOCS3, SPTBN1, STK17A, STK17B, SYAP1, TPM4, TSC22D1, TSC22D3, USP12, VIM, XBP1
Column: supplementary_tables_bbaf028.xlsx-Table_S4_-_Cellstate_Signature-Unnamed_3

Genes (48): ANGPT1, BCL11A, C6orf62, CCND2, CD164, CD52, CD69, CDK6, EEF1B2, EEF2, EIF3E, FGFR1OP2, FLT3, GATA2, H1-2, HINT1, HNRNPA1, HOPX, ITGA4, ITM2A, LDHB, MACF1, MACROH2A1, MAN1A1, MEF2C, MSI2, NPR3, NRIP1, POLR1F, RSL1D1, RSL24D1, RUNX1, SELL, SERPINB1, SKP1, SLC38A1, SMYD3, SOCS2, SOX4, SPINK2, SPN, SRSF5, TCF4, TFDP2, TPM4, TTC3, UBB, XBP1
Column: supplementary_tables_bbaf028.xlsx-Table_S4_-_Cellstate_Signature-Unnamed_4

Genes (47): ABCC4, ACSM3, AKAP19, ATF7IP2, CD84, CNRIP1, CXCL2, CXCL3, CXCL8, FADS1, FCER1A, GATA2, GLUL, H1-2, H3-3B, HACD1, HBD, IL1B, ITGA2B, JUN, LAT, LTBP1, MARCKSL1, MPP1, MSI2, MYCN, NT5C3A, PDLIM1, PDLIM5, PDZD8, PLEK, PRKAR2B, PSTPIP2, PTGS1, RAP1B, RGS18, RNF130, RRN3, SLC40A1, SMIM1, SOX4, STAM, TESPA1, TPM1, TSC22D1, ZBTB16, ZMYND8
Column: supplementary_tables_bbaf028.xlsx-Table_S4_-_Cellstate_Signature-Unnamed_5

Genes (50): ACTG1, AHNAK, ANKRD28, ANXA1, ANXA2, ATP2B1, CALM1, CAMK1D, CAST, CD44, CD52, CD9, CD99, CFD, CRIP1, CRIP2, DBI, EMP1, EMP3, GAS7, GLIPR2, HMGN3, IQGAP1, KLF2, KLF6, LGALS1, LMNA, MAMDC2, MTURN, MYADM, MYL6, PTPRC, RGCC, S100A10, S100A11, S100A4, S100A6, SAMHD1, SH3BGRL3, SRGN, TAGLN2, TMSB10, TMSB4X, TPPP3, TSC22D1, TSC22D3, TSPAN2, TUBA1A, UCP2, VIM
Column: supplementary_tables_bbaf028.xlsx-Table_S4_-_Cellstate_Signature-Unnamed_6

Genes (49): ANKRD28, AREG, ATF3, BTG1, BTG2, CCL3, CD69, CITED2, CXCL2, CXCL8, DDIT4, DNAJA1, DNAJB1, DUSP1, DUSP2, EGR1, FOS, FOSB, H1-0, H1-2, H2AC6, H2BC21, H3-3B, IER2, JUN, JUNB, KLF2, KLF6, MAP3K8, MCL1, MYADM, NFKBIA, NFKBIZ, NR4A2, PMAIP1, PPP1R15A, RGCC, RGS1, RGS2, RHOB, SAT1, SOX4, TNFAIP3, TSC22D1, TSC22D3, TUBA1A, VIM, ZFP36, ZFP36L2
Column: supplementary_tables_bbaf028.xlsx-Table_S4_-_Cellstate_Signature-Unnamed_7

Genes (49): ADGRE5, ALDH2, ALOX5, ANGPT1, ANXA1, BCL11A, BGLAP, CALCRL, CD200, CD34, CD36, CD52, CD74, CD99, CKLF, CNST, DDIT4, DNTT, EGFL7, GLIPR1, GPR34, HCST, HLA-A, HLA-DRB1, HOPX, IDS, IL3RA, ITM2C, JAML, JCHAIN, KLF6, LMNA, LTB, MAP7, MEF2C, NEGR1, NPTX2, PIM1, PTP4A3, S100Z, SLC38A1, SPINK2, SVIL, TCF4, TFPI, TNFRSF4, TSC22D1, TSC22D3, VIM
Column: supplementary_tables_bbaf028.xlsx-Table_S4_-_Cellstate_Signature-Unnamed_8

Genes (50): ACTB, ANXA2, ANXA5, APOBEC3G, B2M, C12orf75, CCL4, CCL5, CD2, CD3G, CD52, CD74, CD8A, CLIC1, CMC1, COTL1, CRIP1, CST7, CTSC, CTSW, DUSP2, EMP3, FCGR3A, FGFBP2, GIMAP4, GNLY, GZMA, GZMB, GZMH, GZMK, HLA-DRB1, HOPX, IFITM1, IFITM2, IL32, ITGB1, KLRB1, KLRD1, KLRG1, LGALS1, NHERF1, NKG7, PFN1, PLEK, PRF1, S100A11, S100A4, S100A6, SH3BGRL3, TMSB4X
Column: supplementary_tables_bbaf028.xlsx-Table_S4_-_Cellstate_Signature-Unnamed_9

Genes (48): ACTG1, ADAM28, AIF1, ANKRD28, AREG, BCL11A, CAT, CD34, CD74, CD82, CLEC11A, EBPL, EGFL7, ENO1, FLT3, FOS, GAPDH, GNA15, GSTP1, H1-0, HLA-DPA1, HLA-DPB1, HLA-DRA, HLA-DRB1, HLA-DRB5, HMGA1, IFITM3, IGFBP7, IL18, ITM2C, KRT18, LST1, MACROH2A1, MEF2C, NPDC1, PDLIM1, PRSS57, SERPINB1, SMIM24, SOX4, SPINK2, SPINT2, SSBP2, TALDO1, TCF4, TKT, TSC22D1, TYROBP
Column: supplementary_tables_bbaf028.xlsx-Table_S4_-_Cellstate_Signature-Unnamed_10

Genes (50): BTG2, CCL3, CCL4, CD69, CITED2, CSRNP1, CXCR4, DNAJB1, DUSP1, DUSP2, EGR1, FOS, FOSB, GADD45B, GNLY, H3-3B, HBA1, HBA2, HBB, ID2, IER2, IFNG, JUN, JUNB, KLF6, KLRB1, LMNA, NFKBIA, NR4A2, OASL, PMAIP1, PPP1R15A, RGCC, RGS1, SERTAD1, SKIL, SLC2A3, SRSF7, TNF, TNFAIP3, TSC22D3, TSPYL2, TUBA4A, TUBB4B, UBC, XCL2, YPEL5, ZFP36, ZFP36L2, ZNF331
Column: supplementary_tables_bbaf028.xlsx-Table_S4_-_Cellstate_Signature-Unnamed_11

Genes (48): ABLIM1, ACTN1, AIF1, ATM, BCL2, CAMK4, CCR7, CD27, CD55, CD7, CD8B, EEF1A1, EEF1B2, EEF2, EIF2S3, EIF3E, EIF3H, FLT3LG, FOS, IL7R, LDHB, LDLRAP1, LEF1, LTB, MAL, MYC, NACA, NAP1L1, NDFIP1, NELL2, NOSIP, NPM1, NSA2, OXNAD1, PABPC1, PIK3IP1, RCAN3, RGS10, SATB1, SELL, SERINC5, SH3YL1, SMDT1, TCF7, TMEM123, TPT1, TRABD2A, TXK
Column: supplementary_tables_bbaf028.xlsx-Table_S4_-_Cellstate_Signature-Unnamed_12

Genes (50): ACTB, ADGRG1, AKR1C3, APMAP, CCL5, CD247, CD7, CHST2, CLIC3, CMC1, CNOT6L, CX3CR1, DDIT4, DIP2A, EFHD2, ETS1, FCER1G, FCGR3A, FGFBP2, FYN, GIMAP7, GNG2, GNLY, GPR65, GZMA, GZMB, HOPX, ID2, IL2RB, IL32, ISG20, JAK1, KLRB1, KLRC1, KLRF1, LGALS1, LITAF, MAP3K8, MYOM2, NKG7, PLAC8, PRF1, RASSF5, RBM3, SH2D1B, SH2D2A, SPON2, TNFRSF1B, TYROBP, XAF1
Column: supplementary_tables_bbaf028.xlsx-Table_S4_-_Cellstate_Signature-Unnamed_13

Genes (50): CALR, CCNL1, CD3D, CD3E, CD3G, CD52, CD69, CD8A, CSRNP1, CXCR4, DDIT3, DNAJA1, DNAJB1, DUSP1, EIF1, FOS, FTH1, GADD45B, GNLY, GZMH, H3-3B, IDS, IFNG, IL32, JUN, JUNB, JUND, KLF6, LGALS1, LMNA, MCL1, MYADM, NFKBIA, NFKBIZ, NR4A2, PLIN2, PMAIP1, PPP1R15A, RGCC, RHOB, S100A4, SPOCK2, TAGLN2, TNFAIP3, TSC22D3, TSPYL2, UBC, VIM, YPEL5, ZFP36
Column: supplementary_tables_bbaf028.xlsx-Table_S4_-_Cellstate_Signature-Unnamed_14

Genes (47): AIF1, ANKRD28, AREG, CD34, CD74, CD82, CDK6, CLEC11A, EEF1A1, EEF1B2, EGFL7, EIF3E, ENO1, FKBP1A, GAPDH, GSN, H1-0, HINT1, HLA-DRA, HLA-DRB1, HLA-DRB5, HMGA1, IFITM3, IMPDH2, ITM2A, ITM2C, LDHB, LST1, MACROH2A1, MEF2C, NAP1L1, NPDC1, PRSS57, RILPL2, SELL, SERPINB1, SOX4, SPINK2, STMN1, TAGLN2, TALDO1, TKT, TPT1, TSC22D1, TUBA1B, TUBB, VIM
Column: supplementary_tables_bbaf028.xlsx-Table_S4_-_Cellstate_Signature-Unnamed_15

Genes (47): CCNL1, CD69, CD83, CHD1, CXCR4, CYCS, DDX21, DDX24, DDX3X, DNAJA1, DUSP1, EIF1, FOS, FOSB, G3BP2, GADD45B, H3-3B, IDI1, IDS, IER2, JMJD1C, JUN, JUNB, JUND, KLF2, KLF6, NFKBIA, NR4A2, PELI1, PMAIP1, PNRC1, PPP1R15A, REL, RHOB, SAT1, SBDS, SFPQ, SLC2A3, SQSTM1, TRA2B, TSC22D3, TSPYL2, TUBA1A, UBC, YPEL5, ZFP36, ZFP36L2
Column: supplementary_tables_bbaf028.xlsx-Table_S4_-_Cellstate_Signature-Unnamed_16

Genes (48): AFF3, ANKRD44, APLP2, ARHGAP24, BACH2, BIRC3, BTG1, C1orf162, CD22, CD37, CD52, CD69, CD79B, COL19A1, CXCR4, EAF2, FCER2, FCRL1, GABPB1, HBA1, HBA2, HBB, HLA-DMA, HLA-DMB, HLA-DOB, HVCN1, IFI16, IL4R, LTB, MEF2C, NCF1, PLEKHA2, PLPP5, RCSD1, RNASE6, SELL, STAG3, STX7, TCL1A, TMSB10, TNFAIP8, TRAF3IP3, TRIM38, TSPAN13, TXNIP, VPREB3, ZFP36L1, ZNF638
Column: supplementary_tables_bbaf028.xlsx-Table_S4_-_Cellstate_Signature-Unnamed_17

Genes (50): ACTB, ACTG1, ADD3, ARHGDIB, ARPC5, CD19, CD1C, CD24, CD37, CD52, CD74, CD79B, CLIC1, CORO1A, COTL1, CRIP1, CTSH, FCMR, FCRLA, GABARAP, HCLS1, HLA-A, HLA-DPA1, HLA-DQA1, HLA-DRA, HLA-DRB5, LBH, LSP1, LTB, MIF, MS4A1, MYL12A, OAZ1, OSTF1, PFN1, PLAC8, POLD4, POU2F2, PPIA, PSAP, PSMB9, PTPN6, RAC2, S100A4, S100A6, SH3BGRL3, SH3BP5, SMIM14, TSPAN3, UCP2
Column: supplementary_tables_bbaf028.xlsx-Table_S4_-_Cellstate_Signature-Unnamed_18

Genes (49): ACTB, ACTG1, ACY3, AIF1, ANXA1, ARPC5, BMI1, CALM2, CD36, CD3E, CTSD, CYTH4, DDIT4, FCER1G, FKBP1A, FXYD5, GABARAP, GAPDH, GSN, GSTP1, HCST, ID2, IFITM1, IL18, IL7R, ITGB2, ITGB7, ITM2C, JCHAIN, KLF10, LDHB, LGALS1, LSP1, MACROH2A1, NEGR1, NREP, PLD4, RNF130, RUNX2, S100A4, SAMHD1, SATB1, SCPEP1, SEMA4D, SPINK2, SRGN, TPT1, TYROBP, VIM
Column: supplementary_tables_bbaf028.xlsx-Table_S4_-_Cellstate_Signature-Unnamed_19

Genes (49): ACTB, ACTG1, AHNAK, ALOX5AP, ANXA1, ANXA2, B2M, CCL5, CD52, CD74, CD99, CLIC1, COTL1, CRIP1, CST7, GAPDH, GZMA, GZMK, HLA-A, HLA-B, HLA-DPA1, HLA-DRB1, IL32, IL7R, ITGB1, KLRB1, LGALS1, LGALS3, LTB, LYZ, MAF, MYL6, MYO1F, NKG7, NPDC1, PFN1, PRDM1, S100A10, S100A11, S100A4, S100A6, SH3BGRL3, SRGN, SYNE2, TAGLN2, TNFRSF1B, TNFRSF4, TXN, VIM
Column: supplementary_tables_bbaf028.xlsx-Table_S4_-_Cellstate_Signature-Unnamed_20

Genes (50): ANXA1, BTG1, BTG2, CCL5, CD69, CDKN1A, CSRNP1, CXCR4, DDIT4, DNAJA1, DNAJB1, DUSP1, DUSP2, EGR1, EIF1, FOS, FOSB, FTH1, GADD45B, H3-3B, IDS, IER2, JUN, JUNB, KLF6, LMNA, MYADM, NFKBIA, NR4A1, NR4A2, PPP1R15A, PTGER4, RGCC, RGS1, SAT1, SERTAD1, SKIL, SLC2A3, SRGN, SRSF7, TNF, TNFAIP3, TSC22D3, TUBA1A, TUBB4B, UBC, YPEL5, ZFP36, ZFP36L2, ZNF331
Column: supplementary_tables_bbaf028.xlsx-Table_S4_-_Cellstate_Signature-Unnamed_21

Genes (45): ABLIM1, ACTN1, AIF1, ATM, BCL11B, BCL2, C12orf57, CAMK4, CCR7, CD7, DDX17, EEF1B2, EIF3E, FAU, FCMR, FHIT, FOS, GIMAP1, GIMAP7, IL6ST, ITGA6, LDLRAP1, LEF1, MAML2, MYC, NACA, NOSIP, NSA2, NUCB2, OXNAD1, PDE7A, PDK1, PLAC8, PNISR, RGS10, SATB1, SELL, TCF7, TGFBR2, TPT1, TRABD2A, TSHZ2, TXK, UBA52, UQCRB
Column: supplementary_tables_bbaf028.xlsx-Table_S4_-_Cellstate_Signature-Unnamed_22

Genes (48): AQP9, BCL2A1, BCL6, C5AR1, CD14, CD52, CD55, CDC42EP3, CEBPB, CLEC4E, CMTM2, CSF3R, CXCL8, DUSP1, EVI2B, FCGR2A, FCGR3B, FOLR3, FOS, FPR1, FTH1, G0S2, HIF1A, IFITM1, IFITM2, IFITM3, JUN, JUNB, KLF6, LITAF, MXD1, NAMPT, NCF1, NFKBIA, PLIN2, RGS2, RHOB, RNF149, S100A10, S100A11, S100A12, S100P, SAT1, SELL, SLC2A3, SOD2, TREM1, ZFP36L1
Column: supplementary_tables_bbaf028.xlsx-Table_S4_-_Cellstate_Signature-Unnamed_23

Genes (50): ACTG1, AHNAK, ALDH2, ATP6V0C, CD14, CD48, CD74, CD99, CPVL, CRIP1, CST3, CTSS, FCN1, FTH1, GABARAP, GSTP1, HLA-A, HLA-B, HLA-DMA, HLA-DPA1, HLA-DPB1, HLA-DQA1, HLA-DQB1, HLA-DRA, HLA-DRB1, HLA-DRB5, ID2, IFI30, IFI6, IFITM3, LGALS3, LTA4H, LY6E, MAP3K8, MT2A, NFKBIA, PCBP2, PFN1, PSAP, PSME2, S100A10, SERPINA1, SLC11A1, SLC7A7, TMEM176B, TMSB10, TYMP, VCAN, VIM, ZFP36L2
Column: supplementary_tables_bbaf028.xlsx-Table_S4_-_Cellstate_Signature-Unnamed_24

Genes (50): ANLN, ANP32E, ASPM, ATAD2, AZU1, BIRC5, CDT1, CENPF, CENPM, CENPW, CKS1B, CKS2, DNMT1, DUT, H1-3, H1-4, H1-5, H2AX, H2AZ1, H2AZ2, H4C3, HMGB1, HMGB2, HMGN1, HMGN2, IDH2, MCM4, MKI67, NUCKS1, NUSAP1, PCNA, PPIA, PRC1, PTMA, RANBP1, RETN, RNASE2, RPA3, RRM2, SMC4, SRGN, STMN1, TK1, TOP2A, TPX2, TUBA1B, TUBB, TYMS, UBE2C, ZWINT
Column: supplementary_tables_bbaf028.xlsx-Table_S4_-_Cellstate_Signature-Unnamed_25

Genes (193): ACTB, ACTG1, ACY3, ADAM28, ADGRE5, AHNAK, AIF1, ALDH2, ALOX5, ALOX5AP, ANGPT1, ANKRD28, ANXA1, ANXA2, AREG, ARPC5, ATP6V0C, B2M, BCL11A, BGLAP, BMI1, CALCRL, CALM2, CAT, CCL5, CD14, CD200, CD34, CD36, CD3E, CD48, CD52, CD74, CD82, CD99, CDK6, CKLF, CLEC11A, CLIC1, CNST, COTL1, CPVL, CRIP1, CST3, CST7, CTSD, CTSS, CYTH4, DDIT4, DNTT, EBPL, EEF1A1, EEF1B2, EGFL7, EIF3E, ENO1, FCER1G, FCN1, FKBP1A, FLT3, FOS, FTH1, FXYD5, GABARAP, GAPDH, GLIPR1, GNA15, GPR34, GSN, GSTP1, GZMA, GZMK, H1-0, HCST, HINT1, HLA-A, HLA-B, HLA-DMA, HLA-DPA1, HLA-DPB1, HLA-DQA1, HLA-DQB1, HLA-DRA, HLA-DRB1, HLA-DRB5, HMGA1, HOPX, ID2, IDS, IFI30, IFI6, IFITM1, IFITM3, IGFBP7, IL18, IL32, IL3RA, IL7R, IMPDH2, ITGB1, ITGB2, ITGB7, ITM2A, ITM2C, JAML, JCHAIN, KLF10, KLF6, KLRB1, KRT18, LDHB, LGALS1, LGALS3, LMNA, LSP1, LST1, LTA4H, LTB, LY6E, LYZ, MACROH2A1, MAF, MAP3K8, MAP7, MEF2C, MT2A, MYL6, MYO1F, NAP1L1, NEGR1, NFKBIA, NKG7, NPDC1, NPTX2, NREP, PCBP2, PDLIM1, PFN1, PIM1, PLD4, PRDM1, PRSS57, PSAP, PSME2, PTP4A3, RILPL2, RNF130, RUNX2, S100A10, S100A11, S100A4, S100A6, S100Z, SAMHD1, SATB1, SCPEP1, SELL, SEMA4D, SERPINA1, SERPINB1, SH3BGRL3, SLC11A1, SLC38A1, SLC7A7, SMIM24, SOX4, SPINK2, SPINT2, SRGN, SSBP2, STMN1, SVIL, SYNE2, TAGLN2, TALDO1, TCF4, TFPI, TKT, TMEM176B, TMSB10, TNFRSF1B, TNFRSF4, TPT1, TSC22D1, TSC22D3, TUBA1B, TUBB, TXN, TYMP, TYROBP, VCAN, VIM, ZFP36L2
Column: supplementary_tables_bbaf028.xlsx-Table_S8_-_LASSO_selection-Table_S8_LASSO_frequency_of_ACE_genes

Genes (12): CALCRL, CST3, DDIT4, GABARAP, HOPX, ID2, IL32, ITM2A, LSP1, NPDC1, SPINT2, SRGN
Column: supplementary_tables_bbaf028.xlsx-Table_S9_-_ACEsig_genes-Table_9_Genes_included_in_ACEsig_model

Genes (117): ADAMTS4, ADGRG1, AKR1C3, ALOX5, ANXA2, AP2S1, ARHGAP22, ARID1A, ARPC5L, ATG3, ATP2B1, ATP8B4, BEX3, BLTP3B, BMX, CALCRL, CAPZB, CCL7, CCND3, CD109, CD247, CD34, CD38, CD79A, CDK6, CHMP4B, CMTM2, CPXM1, CST3, CTSG, CXCL2, CXCL3, CYBA, CYP4F2, DDX41, DNMT3B, DPH5, DPYSL3, EIF2AK2, EIF2AK4, ELL2, EMP1, ENPP4, FCN1, FGFBP2, FGR, FTSJ3, FYB1, FYN, GJB6, GPX4, GRK6, GSTP1, GZMB, HAS2, HMOX1, HOMER3, HSPB1, IDH1, IL1R2, IRAK3, KIF20A, KITLG, KLF9, KLHL24, KMT2E, LAPTM4B, LGALSL, LIPT1, LSP1, MAU2, MED9, MEDAG, MEF2C, MIB1, MMRN1, MPO, MRPS22, NELL2, NRXN2, NUDCD3, NYNRIN, OGDH, PABPC1, PDSS2, PLEKHA5, PPCDC, PSMA6, PSME1, PTGDS, QPCT, RBP7, RETN, RGCC, SAMHD1, SLC11A1, SLC14A1, SLC2A3, SMAD7, SMARCB1, SMIM24, SOCS2, SPAG9, SPINK2, TFPI, TLCD4, TMEM176B, TNFAIP8, TNFRSF1B, TUBA4A, TYROBP, UROD, VEGFA, VNN1, VSIR, ZBTB21, ZBTB46
Column: supplementary_tables_bbaf028.xlsx-Table_S10_-_Published_Signature-Unnamed_1

Paper: PMC11770069
